Paper: PMC7585722
Source: Rummagene, which extracts columns of genes from supplementary tables. Genes are given as human symbols even where the study used another organism, and not in the table's order.

Column: peerj-08-10111-s003.xlsx-Page_1-Gene_Symbol; peerj-08-10111-s005.xlsx-Page_1-Common_Name
Caption: T2DM related genes were set as ‘Compound-Target-Disease’ network. This network consisted of 252 genes (**Table S3**)  The intersection of ‘Compound-Target’ network and type 2 diabetes mellitus related genes  Click here for additional data file
Genes (252): ABCB1 ABCG2 ABHD6 ACACA ACE ACP1 ADA ADAM17 ADH1C ADORA1 ADORA2B ADORA3 ADRA1A ADRA2A ADRA2B ADRB2 ADRB3 AHR AHSA1 AKR1A1 AKR1B1 AKT1 ALK ALOX12 ALOX15 ALOX5 AOC3 APP AR BACE1 BACE2 BAD BAX BCHE BCL2 BCL2L1 BLK BRD2 CACNA1C CALM1 CAPN1 CAPN2 CASP3 CASP7 CASP8 CAT CAV1 CCL2 CCND2 CCR1 CCR5 CD38 CD40LG CDK4 CDKN1A CDKN2A CES1 CFD CFTR CHEK2 CHRM3 CNR1 CNR2 COL3A1 COMT CRP CTSL CXCL10 CXCL8 CXCR1 CYP11B2 CYP17A1 CYP19A1 CYP1A1 CYP1A2 CYP1B1 CYP2C19 CYP2C9 CYP3A4 DGAT1 DPP4 DRD2 ECE1 EDNRA EGFR EPHX1 ESR1 ESRRA ESRRG F2 F3 F7 FAAH FABP1 FABP2 FABP3 FABP4 FABP5 FASN FFAR1 FGF2 FLT1 FTO G6PC1 G6PD GAA GAPDH GCGR GCK GJA1 GLO1 GLUL GPBAR1 GPR35 GSK3B GSTM1 GSTP1 HCAR2 HIF1A HK1 HK2 HMGCR HMOX1 HPSE HRAS HSD11B1 HSD17B3 HSPA5 HTR2A HTR2C IARS1 ICAM1 IFNG IGF1R IGF2 IGFBP3 IL10 IL13 IL1A IL1B IL2 IL4 IL6 IL6ST ILK INS INSR JAK1 JAK2 KDR KIF11 KLF7 LDHA MAOA MAP3K5 MAPK1 MAPK14 MAPK8 MGAM MGLL MIF MME MMP1 MMP14 MMP2 MMP3 MMP7 MMP8 MMP9 MTNR1A MTNR1B MTOR NFE2L2 NOS2 NOS3 NPC1L1 NQO1 NR1H2 NR1H3 NR1H4 NR1I2 NR1I3 NR3C1 NTRK1 OGA OPRM1 P2RX7 PARP1 PER2 PIK3CA PIK3CB PIK3CD PIK3CG PIK3R1 PLA2G1B PLA2G2A PLAT PLG PON1 PPARA PPARD PPARG PPP2CA PRKAA2 PRKCB PSEN1 PTEN PTGS2 PTPN1 PTPRS RASGRP1 RBP4 RELA REN RORC RPS6KA3 RPS6KB1 RUNX2 SCD SELE SERPINE1 SHBG SLC22A12 SLC2A4 SLC5A1 SLC5A2 SLC6A2 SLC6A4 SOD1 SOD3 SORD SPP1 SRC SREBF2 SSTR4 ST6GAL1 STAT3 SULT1A1 TGFB1 THBD TLR4 TLR9 TNF TNKS2 TP53 TRPM2 TTR TYMP UTS2R VCAM1 VDR VEGFA

Column: peerj-08-10111-s002.xlsx-Page_1-Gene_Symbol
Caption: for the same compounds were removed and ‘Compound-Target’ network was obtained including 704 targets (**Table S2**)  704 targets involved in the ‘Compound-Target’ network  Click here for additional data file
Genes (682): AAGAB ABCB1 ABCC1 ABCC9 ABCG2 ABHD6 ABL1 ACACA ACE ACHE ACP1 ACP3 ADA ADAM17 ADCY1 ADCY2 ADH1C ADK ADORA1 ADORA2A ADORA2B ADORA3 ADRA1A ADRA1B ADRA1D ADRA2A ADRA2B ADRA2C ADRB1 ADRB2 ADRB3 AHCY AHR AHSA1 AKR1A1 AKR1B1 AKR1B10 AKR1C1 AKR1C2 AKR1C3 AKR1C4 AKT1 ALG5 ALK ALOX12 ALOX15 ALOX5 ALPI ALPL AMPD3 AMY1A AOC3 APC APEX1 APP AR ARG1 ASAH1 ATMIN ATP12A AURKA AURKB AVPR1A AVPR2 AXL BACE1 BACE2 BAD BAX BCHE BCL2 BCL2L1 BDKRB1 BIRC5 BLK BMP1 BMP2 BRD2 BRD3 BRD4 C5AR1 CA1 CA12 CA13 CA14 CA2 CA3 CA4 CA5A CA5B CA6 CA7 CA9 CACNA1C CALCRL CALM1 CALM3 CAMK1 CAMK2B CAMK2D CAMK4 CAPN1 CAPN2 CASP1 CASP2 CASP3 CASP6 CASP7 CASP8 CASP9 CAT CAV1 CBR1 CCL16 CCL2 CCNA2 CCNB1 CCND1 CCND2 CCR1 CCR5 CD38 CD40LG CD81 CDA CDC25A CDC25B CDC45 CDC7 CDK1 CDK2 CDK4 CDK6 CDK9 CDKN1A CDKN2A CES1 CES2 CFD CFLAR CFTR CHEK1 CHEK2 CHRM1 CHRM2 CHRM3 CHRM4 CHRM5 CHRNA7 CHUK CILK1 CLDN4 CLK1 CLK2 CLK4 CNR1 CNR2 COL1A1 COL3A1 COMT CPA1 CPB1 CREBBP CRP CSF1R CSNK1A1 CSNK1D CSNK1E CSNK1G1 CSNK1G2 CSNK2A1 CTBP2 CTNNB1 CTRB1 CTRC CTSB CTSD CTSK CTSL CTSS CTSV CXCL10 CXCL11 CXCL2 CXCL8 CXCR1 CXCR2 CYCS CYP11B1 CYP11B2 CYP17A1 CYP19A1 CYP1A1 CYP1A2 CYP1B1 CYP2C19 CYP2C9 CYP3A4 CYP3A43 CYP51A1 DAO DAPK1 DAPK3 DCAF5 DGAT1 DIO1 DNTT DPP4 DRD1 DRD2 DRD3 DRD4 DSTYK DTYMK DUOX2 DUT DYRK1A DYRK1B E2F1 E2F2 ECE1 EDNRA EEF1E1 EGF EGFR EIF2AK3 EIF6 ELANE ELK1 EPHB4 EPHX1 EPHX2 ERBB2 ERBB3 ERN1 ESR1 ESR2 ESRRA ESRRG F10 F2 F3 F7 FAAH FABP1 FABP2 FABP3 FABP4 FABP5 FASLG FASN FBP1 FCER2 FDFT1 FFAR1 FGF1 FGF2 FGFR3 FKBP1A FLT1 FLT3 FLT4 FOLH1 FOS FTO FUCA1 FUT7 FXYD2 FYN G6PC1 G6PD GAA GABBR1 GABRA1 GABRA2 GABRA3 GABRA4 GABRA5 GABRA6 GAPDH GBA1 GCGR GCK GJA1 GLI1 GLO1 GLUL GPBAR1 GPR35 GRIA2 GRK1 GRK6 GRK7 GRM1 GRM5 GSK3A GSK3B GSR GSTM1 GSTM2 GSTP1 HAO1 HAS2 HCAR2 HCRTR1 HCRTR2 HERC5 HIF1A HIPK4 HK1 HK2 HMGCR HMOX1 HPRT1 HPSE HRAS HSD11B1 HSD11B2 HSD17B1 HSD17B2 HSD17B3 HSF1 HSP90AB1 HSPA5 HSPA8 HSPB1 HTR1D HTR2A HTR2B HTR2C HUNK IARS1 ICAM1 ICMT IDH1 IDO1 IFNG IGF1R IGF2 IGFBP3 IKBKB IKBKG IL10 IL13 IL1A IL1B IL2 IL4 IL6 IL6ST ILK IMPDH1 IMPDH2 INS INSR IRAK4 IRF1 ITGAL ITK JAK1 JAK2 JAK3 JUN KCNA5 KCNH2 KCNMA1 KDM2A KDM3A KDM4A KDM4C KDM4E KDM5C KDM6B KDR KIF11 KIT KLF7 KMT5A LCK LDHA LDHB LGALS3 LGALS9 LIPA LRRK2 LTA4H LTB4R MANBA MAOA MAOB MAP2K1 MAP2K2 MAP2K3 MAP2K4 MAP2K6 MAP3K11 MAP3K12 MAP3K13 MAP3K14 MAP3K15 MAP3K5 MAP3K9 MAPK1 MAPK10 MAPK14 MAPK3 MAPK8 MAPK9 MAPKAPK2 MAPT MAST1 MCL1 MDM2 MET METAP2 MGAM MGLL MGST1 MIF MKNK1 MKNK2 MME MMP1 MMP12 MMP13 MMP14 MMP2 MMP3 MMP7 MMP8 MMP9 MPG MPO MS4A2 MTNR1A MTNR1B MTOR MYC MYLK MYLK2 NAE1 NCF1 NCOA1 NCOA2 NEK2 NEK6 NFE2L2 NFKBIA NGFR NKX3-1 NOS2 NOS3 NOX4 NPC1L1 NPEPPS NPY5R NQO1 NQO2 NR1H2 NR1H3 NR1H4 NR1I2 NR1I3 NR3C1 NR3C2 NTRK1 NTRK2 NUAK1 NUDT1 NUF2 OAT ODC1 OGA OPRD1 OPRK1 OPRM1 OXSR1 P2RX3 P2RX7 PABPC1 PARP1 PARP2 PARP3 PCNA PCOLCE PCSK7 PDE10A PDE1C PDE2A PDE3A PDE4B PDE4D PDE5A PDE7A PDE9A PDF PDGFRA PDGFRB PDPK1 PER2 PFKFB3 PGGT1B PGR PHF8 PHKG2 PIK3CA PIK3CB PIK3CD PIK3CG PIK3R1 PIM1 PIM2 PIM3 PIN1 PKN1 PLA2G1B PLA2G2A PLA2G2E PLA2G7 PLAT PLAU PLG PLK1 PNP POLA1 POLB PON1 POR PPARA PPARD PPARG PPP1CC PPP2CA PPP2R5A PREP PRKAA2 PRKCA PRKCB PRKCD PRKCE PRKCG PRKCH PRKCQ PRKD3 PRKDC PRP4K PRSS1 PRSS3 PSEN1 PSEN2 PSMB5 PSMB8 PSMD3 PSME3 PTAFR PTEN PTGDR PTGER1 PTGER2 PTGER3 PTGER4 PTGES PTGFR PTGIR PTGS1 PTGS2 PTK2 PTPN1 PTPN11 PTPN2 PTPN6 PTPRC PTPRF PTPRS PYGL PYGM RAF1 RASA1 RASGRP1 RASSF1 RB1 RBP4 RELA REN RET ROCK2 RORA RORC RPS6KA1 RPS6KA3 RPS6KA5 RPS6KB1 RUNX1T1 RUNX2 RXRA SBK1 SCD SCN5A SCN9A SELE SERPINA6 SERPINE1 SHBG SIGMAR1 SLC10A2 SLC13A5 SLC16A1 SLC22A12 SLC22A6 SLC2A4 SLC5A1 SLC5A2 SLC5A5 SLC6A2 SLC6A3 SLC6A4 SNRK SOD1 SOD3 SORD SPP1 SQLE SRC SRD5A2 SREBF2 SSTR1 SSTR2 SSTR3 SSTR4 SSTR5 ST6GAL1 STAT1 STAT3 STK38 STK39 SULT1A1 SULT1E1 SYK TAAR1 TACR2 TAS2R31 TBXA2R TBXAS1 TERT TGFB1 THBD TK1 TKT TLR4 TLR9 TNF TNK2 TNKS TNKS2 TOP1 TOP2A TP53 TPMT TRPA1 TRPM2 TRPM8 TRPV1 TRPV3 TRPV4 TTL TTR TUBB1 TUBB3 TYK2 TYMP TYMS TYR TYRP1 UGT2B7 UTS2R VAV1 VCAM1 VDR VEGFA XDH XIAP YES1
